Paper: PMC9175564
Gene lists read by software from the paper's tables and supplementary files (Rummagene). Names were converted to human gene symbols, whatever the organism studied; row order is not kept.

Column: MCO2-3-e147.nxml--Systemic_name
Caption: Due to the pivotal role played by the CCL**2**  Overview of clinical trials targeting chemokines and their receptorsCCL2CCR2CCR5CCR2/ CCR5CCL21CCR7CCL20CXCL5CXCR2CXCL9CXCL10CXCL10/CXCR3CXCL12CXCR4CXCL12/CXCR4CXCR5
Genes (43): CCL1 CCL11 CCL13 CCL14 CCL15 CCL16 CCL17 CCL18 CCL19 CCL2 CCL20 CCL21 CCL22 CCL23 CCL24 CCL25 CCL26 CCL27 CCL28 CCL3 CCL4 CCL5 CCL7 CCL8 CX3CL1 CXCL1 CXCL10 CXCL11 CXCL12 CXCL13 CXCL14 CXCL16 CXCL17 CXCL2 CXCL3 CXCL5 CXCL6 CXCL8 CXCL9 PF4 PPBP XCL1 XCL2

Column: MCO2-3-e147.nxml--Target
Genes (13): CCL2 CCL20 CCL21 CCR2 CCR5 CCR7 CXCL10 CXCL12 CXCL5 CXCL9 CXCR2 CXCR4 CXCR5
